Paper: PMC3855797
Source: Rummagene, which extracts columns of genes from supplementary tables. Genes are given as human symbols even where the study used another organism, and not in the table's order.

Column: pone.0082558.s003.docx-0-Gene_1
Caption: IgG glycome composition were reported for the majority of glycans with high heritability [12-14] (**Table S3**)  List of loci associated with all glycans with high heritability (h2>0.55). (DOCX)  Click here for additional data file
Genes (5): IKZF1 B4GALT1 ST6GAL1 KMT5B FUT8
